Paper: PMC11488550
Gene lists read by software from the paper's tables and supplementary files (Rummagene). Names were converted to human gene symbols, whatever the organism studied; row order is not kept.

Column: IJPH-53-1332.nxml-Table_2-Name
Genes (9): KIF20A, CCNB1, BIRC5, ASPM, CENPF, CCNB2, NCAPG, CDK1, RRM2
